Paper: PMC12092741 (part 7 of 8)
Gene lists read by software from the paper's tables and supplementary files (Rummagene). Names were converted to human gene symbols, whatever the organism studied; row order is not kept.

Column: 41467_2025_59333_MOESM22_ESM.xlsx-Supplementary_Data_20-Unnamed_46
Genes (664): A3GALT2, AACS, ABCB9, ABCC1, ABCC2, ABCG1, ABTB3, ACAT1, ACP3, ACP5, ACSL5, ACY3, ADAP1, ADARB2, ADAT1, ADGRA2, ADK, ADM2, AFF3, AFG2B, AGAP3, AIM2, AKR1B1, ALDH3B1, ALOX15, AMACR, ANKDD1A, ANKLE2, ANKRD28, ANKRD33B, AP3S2, APOL6, ARHGEF17, ARID5A, ARL16, ARMH1, ARRB2, ARRDC5, ASGR2, ASPH, ATG7, ATOSA, ATP23, ATP2C2, ATP6V1E2, B4GALT4, BAHCC1, BAIAP2, BCL7A, BCO2, BEND7, BICD2, BLK, BLNK, BLVRA, BORCS7, BRI3BP, BSCL2, BTBD6, BTN3A2, C11orf24, C1QTNF6, C20orf204, C2CD2, C4B, C6orf120, CACNA2D2, CACNA2D4, CALR, CAND2, CAPN3, CARMIL1, CARNS1, CARS2, CAT, CCDC149, CCDC24, CCDC25, CCDC40, CCDC57, CCL23, CCL4L2, CCR1, CCR3, CCR4, CCR6, CCSER2, CCZ1B, CD101, CD177, CD200R1, CD27, CD300LB, CD37, CD38, CD4, CD48, CD52, CD55, CD72, CD81, CDC14A, CDC42BPB, CDC42EP4, CDC7, CDCP1, CDK10, CECR2, CEP104, CEP43, CEP63, CFAP46, CFAP91, CFAP97D2, CHI3L1, CHLSN, CHMP4B, CHMP6, CHRNE, CHST12, CHST15, CHST2, CISH, CLEC20A, CLEC4C, CLEC4G, CLN6, CLN8, CMTM3, CMTM7, CNIH4, CNPY4, CNTROB, COL11A2, COL18A1, COL23A1, COL4A1, COL6A1, COQ8A, CORO1C, CORO2A, COTL1, COX19, CPEB4, CPNE2, CPSF1, CPT1B, CREB3L4, CREB5, CRIP3, CROCC, CRYGN, CSTB, CTDP1, CTSF, CTSG, CTSK, CTSW, CTSZ, CUL7, CUX1, CYB561, CYB5R2, CYB5R3, CYP21A2, CYREN, DAGLA, DAGLB, DAXX, DGKQ, DHRS9, DHX32, DIPK1B, DIRAS1, DLC1, DMRTC2, DNAAF3, DNAH10, DNTT, DOCK1, DOCK10, DOK2, DSTN, DTNBP1, DUSP22, DUSP3, DYNC2I1, DYNLT1, EBF1, ECE1, ECH1, ECHDC1, ECHDC2, ECM1, EEF1AKMT3, EEIG1, EIF2B2, EIF3C, ELAPOR1, ELL, ELL3, ELOVL6, EML4, EML6, ENC1, ENO2, EPHA4, EPHB3, ERN1, ESPN, ESPNL, ESYT2, FAM167A, FAM50B, FAM53B, FBLN2, FBLN5, FCER2, FCGBP, FCMR, FCRL1, FCRL3, FLT1, FLYWCH1, FN3K, FOLR3, FOXRED1, FPR2, FSTL3, FUT7, G0S2, GABRD, GALC, GALNS, GDPD5, GLTP, GLYCTK, GNA12, GNG7, GPD2, GPER1, GRAMD1B, GRAMD4, GRINA, GUSB, GZMB, H6PD, HAL, HAT1, HERPUD1, HEXB, HK1, HLA-DRB1, HLA-DRB5, HM13, HMSD, HNMT, HOXA4, HP, HPD, HSBP1L1, HSD17B8, HTRA1, HTRA3, IDUA, IFFO1, IFI16, IFITM10, IFT88, IGF1R, IGHMBP2, IL12RB1, IL2RA, IL40, INPP4A, INPP5B, IQCE, IRF7, IRF8, ITGAE, ITGB7, ITIH4, ITPR3, JUP, KBTBD11, KCNAB2, KCNAB3, KCNE1, KCNG2, KCNJ15, KCTD10, KCTD21, KIAA0930, KIF1B, KIR2DL3, KIR2DL4, KL, KLF11, KLHDC4, KLHDC7B, KLRC1, KMO, KRT23, KSR1, LAT, LAT2, LCLAT1, LCN10, LFNG, LGALS12, LGALS3BP, LGR6, LIME1, LONP2, LOXL1, LPAR5, LPCAT1, LPIN1, LRFN4, LRIG1, LRP3, LRRC27, LRRC61, LRWD1, LSM7, LSP1, LSR, LSS, LTA4H, MAB21L3, MAD1L1, MAML3, MAN2B1, MAP1LC3B, MAP2K6, MAPRE1, MAST3, MBTPS1, MDM4, ME2, MEGF6, METRNL, MFGE8, MGLL, MGMT, MGRN1, MLKL, MLLT1, MMEL1, MMP17, MPHOSPH9, MPZL1, MRPL23, MRPS6, MS4A1, MSH2, MSRB2, MT1E, MT2A, MTERF4, MTUS1, MX1, MXRA7, MYO7B, MYOM1, MYOM2, NAPB, NAPRT, NAV1, NAXD, NBPF26, NCALD, NCOR1, NDRG2, NDST1, NDUFC2, NDUFS8, NECTIN2, NEURL1B, NHERF2, NKG7, NKTR, NKX6-3, NME4, NPIPB2, NPIPB7, NPTX1, NR2F6, NT5C3B, NT5DC2, NT5E, NTSR1, NXN, OASL, OGFOD3, OPN3, ORAI2, ORMDL3, OSBPL5, OSCAR, OXER1, P2RX4, P2RX5, PACSIN2, PADI6, PAG1, PAQR5, PARP1, PARP3, PATL2, PCBP3, PCDH12, PCDHGB7, PCGF3, PCK2, PDCD1, PDE3B, PDXDC1, PFKP, PGGT1B, PGM5, PHLDB3, PHYKPL, PI16, PIK3R3, PILRB, PISD, PKD1L1, PLAAT3, PLAGL1, PLAU, PLD2, PLD6, PLEKHA7, PLEKHN1, PLEKHO2, PLPP5, PLSCR3, PM20D1, PODXL2, POMZP3, PPFIA1, PPIL3, PPP1R9A, PPP2R2D, PPP2R3C, PRCD, PRKD3, PRNP, PROB1, PROCA1, PRR5L, PRSS21, PRTN3, PRXL2A, PSAP, PSD, PSMB9, PSMD1, PSRC1, PTGIR, PTH2R, PTP4A3, PTPRN2, PTTG1IP, QTGAL, RAB11FIP4, RAB15, RAB20, RABEP2, RALB, RAMP1, RAPGEF3, RASSF1, RASSF4, RCAN3, RCCD1, RDH5, RETSAT, RFC2, RGMA, RGS12, RHOT1, RIN2, RINL, RNASE1, RNASET2, RNF112, ROGDI, RORC, RPL8, RPS18, RPS6KA1, RPS6KA2, RPTOR, RSU1, RUNX2, S100P, S100PBP, S1PR5, SAMD10, SCAP, SCARB1, SCIMP, SCN4A, SDK2, SDR39U1, SEC14L1, SEC16A, SEMA4A, SERINC5, SERPINA1, SERPINB10, SERPINH1, SESN1, SH3BP4, SH3PXD2A, SIGLEC12, SIK1, SIPA1, SIPA1L2, SIRAL2, SIRPB1, SKIC2, SLC11A1, SLC15A2, SLC25A29, SLC2A5, SLC2A9, SLC4A8, SLC67A1, SLC75A1, SMAD3, SMARCB1, SMARCD2, SMPD2, SNAPC4, SNX8, SORCS2, SOX15, SP140, SP140L, SPAG7, SPATA32, SPG7, SPHK1, SPIRE2, SPON2, SPSB2, SPTBN1, SSH1, STARD10, STAT4, STK24, STK32C, STX2, STX4, SWAP70, SYNGR3, SYVN1, TAFA1, TAP2, TBC1D2B, TBCB, TBCD, TBXA2R, TDRKH, TECPR1, TEKTIP1, TEX101, THEMIS2, THRA, TIAM2, TIGD3, TIMELESS, TIMM10, TK2, TLE2, TM4SF19, TMC6, TMED6, TMEM121B, TMEM187, TMEM191C, TMEM63C, TMEM71, TMEM80, TMEM92, TMTC4, TNF, TNFRSF10A, TNFRSF18, TNFSF10, TNFSF12, TONSL, TOP1MT, TPRA1, TRAF3IP3, TRAPPC2L, TRIM16, TRIM22, TRIM27, TRIM40, TRIM66, TRIM69, TRPM2, TRPM4, TRPV6, TSEN34, TSNARE1, TSPAN14, TSPAN15, TSPAN2, TSPAN4, TTC39C, TUBA4A, TUBB4A, TXN, UAP1L1, UBAC2, UBE2I, UCKL1, UFSP1, UGDH, USP10, USP6, UTP25, UVSSA, VAV2, VCAM1, VDR, VHL, VKORC1L1, VNN1, VPS53, WDR81, WDR86, WFDC3, WIPI1, WNT5B, WRAP73, XRRA1, XYLT1, ZBTB47, ZCCHC14, ZCCHC24, ZDHHC4, ZDHHC6, ZDHHC7, ZFAND2A, ZFP90, ZNF185, ZNF256, ZNF322, ZNF337, ZNF354A, ZNF417, ZNF425, ZNF500, ZNF549, ZNF605, ZNF622, ZNF696, ZNF786

Column: 41467_2025_59333_MOESM23_ESM.xlsx-Supplementary_Data_21-Unnamed_17
Genes (306): ABHD15, ABHD16B, ABTB2, ACAP1, ADAM11, ADAP1, ADCK2, AGMAT, AGRN, AHRR, AIF1L, ALKAL2, ALOX5, AMZ1, ANKDD1A, ANKRD11, ANKS1A, ARHGEF5, ARID5A, ARRDC1, ASPSCR1, ATAD3C, ATP6V1B1, ATP9A, B4GALNT3, B4GALT7, BAHCC1, BGLAP, BICC1, BRD3OS, BTBD19, C1RL, C2CD2, CA3, CACNA2D4, CAPG, CARS2, CCDC149, CCDC57, CCDC85C, CCDC88B, CCL16, CD48, CDC42BPB, CDH1, CDH15, CEP15, CHD1L, CHST13, CKB, CLCN1, CLDN15, CLEC3B, CNPPD1, COG1, COL18A1, COL23A1, COL4A1, COL6A2, CPNE2, CPXM1, CRACR2B, CXXC5, DAAM2, DAGLA, DCHS1, DDAH2, DEFB124, DHCR24, DHX58, DIPK1A, DISP2, DNAAF5, DNHD1, DOP1B, DRC7, DUSP22, ECHDC2, EHD1, EMP1, ENGASE, ERN1, FAAH, FAM194C, FAM219B, FAM53B, FBRSL1, FERMT1, FLT1, FOXD4, FRMD5, FRMD8, G0S2, GBGT1, GDPD5, GIPR, GLS2, GNA11, GNA12, GNMT, GP1BA, GPANK1, GPD1L, GPR137B, GPR65, GPX7, GZMB, H6PD, HAL, HEATR3, HIP1, HLA-E, HLA-G, HOXB4, HPDL, HS6ST1, HSD11B2, HTRA3, IFFO2, IFITM3, IKZF1, INTS15, IQSEC1, IRAK2, IRS1, IRS2, ISG15, ITGAX, KCNF1, KHDRBS3, KIAA0513, KIAA0930, KIF5C, KL, KLHDC7B, KLHL26, KRABD3, KRABD5, KRT1, KRT8, KSR1, L3MBTL4, LDLRAD2, LGALS9C, LIMD2, LINGO3, LPCAT1, LPP, LRP5, LRRC56, LSM7, LY6G5C, LYPD6B, MACIR, MAN1C1, MAPK13, MAST3, MED20, MEGF6, METTL24, MINPP1, MLLT1, MOB3A, MROH6, MRPL23, MTF1, MUCL3, MVB12B, MXRA8, MYMK, NAP1L4, NCAPD2, NCAPG2, NDST1, NDUFC2, NEURL1, NEURL1B, NINL, NLRC5, NMUR1, NOSIP, NOTCH1, NPTXR, NR2F6, NRM, NTHL1, NUDT17, NUDT18, NYAP2, OAF, OBSCN, OSER1, OTUD7A, P2RX7, P3H3, PAG1, PARD6G, PATL2, PCGF3, PDXK, PFKFB4, PHETA2, PHYKPL, PIGR, PLD2, PLD6, PLEKHA7, PLXND1, PNMA8B, PODXL2, POMGNT2, PPP1R14A, PRDM5, PRKAR2B, PRODH, PRR29, PTPN6, RAB15, RAC2, RASA3, RENBP, RHOU, RINL, RNF166, RNF175, ROBO3, RPS6KL1, RSBN1L, RUBCNL, S100A10, S100B, SACK1E, SAMD10, SAPCD2, SBK1, SCAP, SCIMP, SCMH1, SH2D6, SH3BP1, SHD, SIX5, SKAP2, SLC16A3, SLC2A1, SLC2A5, SLC38A11, SLC43A1, SLC45A3, SLC5A11, SLC60A1, SMCR8, SMO, SMUG1, SOX15, SOX18, SP6, SPTBN5, SRD5A3, STARD10, STK32C, STX1B, SYCE1L, SYNGAP1, SYNGR1, TAS1R3, TBCD, TBKBP1, TBX10, TCAP, TEX101, TFAP2E, TGFBR3, TMC8, TMCC2, TMEM63C, TMTC1, TNFRSF10A, TOP1MT, TRAF1, TRERF1, TRPM2, TRPV3, TSBP1, TSC22D4, TSNARE1, TTC9, TVP23A, UTP25, VAT1, VAT1L, VSIG2, VWF, WDR27, WDR86, XKR6, XYLT1, YWHAG, ZBED4, ZC3H3, ZCCHC14, ZNF528, ZNF532, ZNF783, ZNF791, ZSWIM1

Column: 41467_2025_59333_MOESM23_ESM.xlsx-Supplementary_Data_21-Unnamed_32
Genes (480): ABCA2, ABCC3, ABCG4, ABHD15, ABHD16B, ABTB2, ACAP1, ACOT6, ACSL5, ACSM3, ADAM11, ADAM8, ADAMTSL4, ADAP1, ADCK2, ADM5, AGMAT, AGRN, AHNAK, AHRR, AIF1L, AIFM3, ALDH3B1, ALKAL2, ALOX5, AMH, AMZ1, ANKDD1A, ANKRD11, ANKS1A, ANXA2, APBB2, ARAP1, ARHGEF5, ARID5A, ARRB2, ARRDC1, ARTN, ASGR2, ASPH, ASPSCR1, ATAD3A, ATAD3C, ATP5F1A, ATP6V1B1, ATP9A, B4GALNT3, B4GALT7, BAHCC1, BAIAP2, BCL2L14, BCR, BEND7, BGLAP, BICC1, BICD2, BRD3OS, BTBD19, C1QTNF6, C1RL, C2CD2, CA3, CACNA2D4, CALCRL, CAMK1D, CAPG, CARNS1, CARS2, CC2D2A, CCDC136, CCDC149, CCDC184, CCDC57, CCDC85C, CCDC88B, CCL16, CD151, CD48, CDC42BPB, CDH1, CDH15, CDK18, CEP15, CHD1L, CHLSN, CHST13, CIDEA, CISH, CKB, CLCN1, CLDN15, CLEC3B, CNMD, CNPPD1, COG1, COG5, COL18A1, COL23A1, COL4A1, COL6A2, CPNE2, CPXM1, CRACR2B, CTF1, CXXC5, CYB561, CYB5R3, DAAM2, DAGLA, DCHS1, DDAH2, DDR1, DEFB124, DHCR24, DHCR7, DHX58, DIAPH1, DIPK1A, DISP2, DNAAF5, DNHD1, DOP1B, DRC7, DTNBP1, DUSP22, ECHDC2, EDARADD, EHD1, EMP1, ENGASE, ENTPD2, ENTPD8, EPN2, ERN1, EVC2, FAAH, FAM177A1, FAM194C, FAM219B, FAM53B, FBRSL1, FCER2, FERMT1, FEZ2, FGFR1, FLT1, FLYWCH1, FOXD4, FPR2, FRMD5, FRMD8, FUOM, FZD6, G0S2, GABBR1, GBGT1, GDPD5, GGT1, GIPR, GLS2, GNA11, GNA12, GNMT, GOLM1, GP1BA, GPANK1, GPD1L, GPR137B, GPR65, GPRASP3, GPX7, GZMB, H6PD, HAL, HEATR3, HIP1, HIVEP3, HLA-E, HLA-G, HNRNPUL1, HOXB4, HPDL, HS6ST1, HSD11B2, HSD3B7, HTRA3, ICAM2, IFFO2, IFITM3, IFT122, IFT88, IKZF1, IL17RE, INPP4B, INTS15, IQCE, IQSEC1, IQSEC3, IRAK2, IRS1, IRS2, ISG15, ITGAX, ITIH1, IVD, JUP, KCNAB2, KCNF1, KHDRBS3, KIAA0513, KIAA0930, KIF5C, KL, KLHDC7B, KLHL26, KRABD3, KRABD5, KRT1, KRT18, KRT8, KSR1, L3MBTL4, LDB2, LDLRAD2, LGALS9C, LHPP, LILRB2, LIMD2, LINGO3, LPAR5, LPCAT1, LPP, LRP5, LRRC32, LRRC56, LSM7, LY6G5C, LYPD6B, MACIR, MAD1L1, MAN1C1, MAP4K4, MAPK13, MAST3, MCF2L, ME3, MED20, MEGF6, METTL24, METTL26, MGRN1, MINPP1, MLLT1, MOB3A, MPDU1, MPIG6B, MRI1, MROH6, MRPL23, MTF1, MTRFR, MUCL3, MVB12B, MXRA8, MYL6, MYMK, NAP1L4, NCAPD2, NCAPG2, NDST1, NDUFC2, NEIL2, NENF, NEU4, NEURL1, NEURL1B, NEURL4, NFU1, NINL, NLRC5, NMUR1, NOSIP, NOTCH1, NPTXR, NR1H3, NR2F6, NRM, NT5DC2, NTHL1, NUDT17, NUDT18, NYAP2, OAF, OBSCN, OSER1, OTUD7A, P2RX5, P2RX7, P3H3, PACS2, PAG1, PARD6G, PATL2, PCGF3, PDE4DIP, PDE8A, PDLIM4, PDXK, PEX5, PFKFB4, PHETA2, PHYKPL, PIGR, PLD2, PLD6, PLEKHA7, PLEKHB1, PLEKHG4, PLXND1, PNKD, PNMA8B, PNPLA7, PODXL2, POMGNT2, PPIE, PPP1R14A, PPP1R9A, PPT2, PRDM5, PRKAG2, PRKAR2B, PRKCB, PRODH, PRR29, PSMB8, PTCH1, PTGS1, PTK6, PTK7, PTPN6, PTPRJ, PTPRN2, RAB11FIP1, RAB15, RAC2, RASA3, RASSF1, RELT, RENBP, RGS12, RHOU, RINL, RNASE1, RNASEH2B, RNF166, RNF175, RNF39, ROBO3, RPS6KA2, RPS6KA4, RPS6KL1, RPTOR, RRAD, RSBN1L, RUBCNL, RUNX2, S100A10, S100B, SACK1E, SAMD10, SAPCD2, SBK1, SCAP, SCARB1, SCIMP, SCMH1, SEMA7A, SGIP1, SH2D6, SH3BP1, SHD, SHTN1, SIX5, SKAP2, SLC12A4, SLC16A3, SLC2A1, SLC2A5, SLC2A6, SLC37A4, SLC38A10, SLC38A11, SLC43A1, SLC45A3, SLC5A11, SLC60A1, SMARCD2, SMCR8, SMO, SMUG1, SNUPN, SNX20, SOX15, SOX18, SP140, SP6, SPG7, SPTBN5, SRD5A3, STARD10, STK24, STK32C, STX1B, STX2, STXBP2, SUMF2, SYCE1L, SYNGAP1, SYNGR1, TAP2, TAS1R3, TBC1D9B, TBCD, TBCE, TBKBP1, TBX10, TCAP, TEX101, TFAP2E, TGFBR3, TJP2, TKTL1, TMC8, TMCC2, TMEM51, TMEM63C, TMEM92, TMTC1, TNFRSF10A, TNFSF14, TOP1MT, TP53I11, TPBG, TPD52L1, TPRA1, TRAF1, TRERF1, TRIM69, TRPM2, TRPV3, TSBP1, TSC22D4, TSNARE1, TTC9, TTI2, TVP23A, UROC1, UTP25, VARS2, VAT1, VAT1L, VIRMA, VSIG2, VWF, WDR1, WDR27, WDR86, XKR6, XYLT1, YWHAG, ZBED4, ZC3H3, ZCCHC14, ZNF528, ZNF532, ZNF641, ZNF746, ZNF783, ZNF791, ZSWIM1

Column: 41467_2025_59333_MOESM23_ESM.xlsx-Supplementary_Data_21-Unnamed_36
Genes (556): ABCB9, ABCC3, ABHD15, ACACB, ACAP1, ACOT1, ACP2, ACY3, ADARB2, ADCK2, ADGRG3, ADORA1, AFG2B, AGRN, AHRR, AIF1L, AIFM3, ALG12, ALOX15, AMH, ANKDD1A, ANKRD35, ANXA2, APBB2, ARHGEF17, ARHGEF35, ARID5A, ARK2C, ARL16, ARMH1, ARNT2, ARRB2, ASGR2, ASPH, ATAD3C, ATG2A, ATP6V0D1, ATP9A, B3GALNT2, B4GALNT3, BAIAP2, BAK1, BCL2L14, BCR, BEND7, BICC1, BICD2, BLTP3A, BMP8B, BRD3, BRI3BP, BTBD6, BTN3A2, C11orf24, C19orf33, C1QTNF6, C2, C20orf204, C2CD2, C2CD2L, C4B, C6orf120, CACNA2D4, CALCRL, CALHM2, CALR, CAMK1D, CAPG, CARNS1, CARS2, CAT, CCDC149, CCDC163, CCDC24, CCDC57, CCDC85C, CCHCR1, CCZ1B, CD151, CD164L2, CD300H, CD40, CD48, CDC42BPB, CDH1, CDK10, CDK18, CENPX, CEP15, CFAP97D2, CHCHD2, CHRNE, CHST13, CHST15, CHURC1, CKAP2, CLCN1, CLDN15, CLEC3B, CLEC4F, CLHC1, CLOCK, CLSTN3, CNR1, COG1, COG5, COL18A1, COL23A1, COL4A1, COL6A1, COL6A2, COX19, CPNE2, CPSF1, CPT1B, CPT1C, CPXM1, CRYGN, CSTB, CTSF, CTSG, CTSK, CUL7, CXXC5, CYB561, CYB5R3, CYLD, CYP21A2, CYP2D6, CYTL1, DAGLA, DAGLB, DCHS1, DDAH2, DDI2, DDO, DDR1, DEGS2, DGCR6, DHCR24, DHX58, DIP2A, DIPK1A, DIPK1B, DIRAS1, DMPK, DNAAF3, DNAAF5, DNAJC18, DNLZ, DOP1B, DRICH1, DSE, DTNBP1, DUSP22, DUSP3, DXO, DYNLT5, ECH1, ECHDC2, EDARADD, EFCAB12, EFCAB13, ELL3, ENGASE, ENO2, ENTPD2, ERCC1, ERICH1, ERN1, ESYT2, EVC, EXOSC6, FAAH, FAM149A, FAM187A, FAM194C, FAM234B, FAM53A, FAM53B, FBLN2, FBRSL1, FCER2, FCMR, FERMT1, FEZ2, FLT1, FLT3LG, FLYWCH1, FN3KRP, FOXQ1, FPR2, FSBP, FUT7, FZD6, G0S2, GALC, GATM, GBGT1, GCC2, GDPD5, GLMP, GLYCTK, GNA12, GNG7, GOLM1, GPANK1, GPD1L, GPR137B, GPRASP1, GPX7, GRIK5, GYPE, H3-3A, H6PD, HDDC2, HEATR3, HEATR6, HIP1, HIVEP3, HLA-C, HLA-DOB, HLA-DRB5, HLA-E, HM13, HOXA4, HOXB2, HOXB3, HOXB4, HOXC4, HP, HS6ST1, HSD17B8, HSD3B7, HTRA3, IBA57, IFFO2, IFITM10, IFITM3, IFT140, IFT88, IKZF1, IL17RC, IL40, INPP5B, IQCE, IQSEC3, IRF7, IRS1, IRS2, ITGAX, ITIH4, ITK, IVD, JUP, KBTBD11, KCNAB2, KCNG2, KCNK17, KCTD11, KCTD2, KHDRBS3, KIAA0930, KL, KLC1, KLHL26, KNSTRN, KRABD3, KRT18, KRT72, KRT79, KRT8, KSR1, L3MBTL4, LDB2, LDLRAD2, LHPP, LMF1, LMTK1, LPCAT1, LPP, LRRC34, LRRC45, LRRC56, LRRC61, LRRC75B, LSM7, LSR, LTA4H, LURAP1, LY6G5C, LYPD6B, MAD1L1, MAGEF1, MAN2B1, MAN2C1, MAPKAPK3, MAST3, MDGA1, METTL16, METTL26, MGRN1, MICA, MLLT1, MMP17, MOCS1, MON1B, MPV17L2, MRI1, MRM2, MROH6, MRPL23, MRPS7, MSH2, MTHFR, MUTYH, MVB12B, MXRA7, MXRA8, NDST1, NDUFS8, NEBL, NEIL2, NEURL1B, NFU1, NHERF2, NINL, NMUR1, NOC2L, NOG, NOP56, NOXA1, NPTXR, NQO2, NR2F6, NRM, NSUN4, NT5DC2, NTSR1, NUDT18, NUDT7, NUP93, NUTM2D, NYAP2, OAF, OAS1, OGFOD3, OPN1SW, OPRL1, OR2C3, OTUD7A, P2RX4, P2RX5, P3H3, PAG1, PAOX, PAQR6, PARP3, PATL2, PCDHGB4, PCGF3, PDE8A, PDPR, PET100, PEX5, PEX6, PHYKPL, PIK3R3, PILRB, PLD2, PLD6, PLEC, PLEKHA7, PLEKHB1, PLEKHD1, PLEKHG4, PLEKHG4B, PLEKHO2, PLPP5, PLXND1, PM20D1, PNMA8B, PNPLA7, PODXL2, POLR2L, POMGNT2, PPDPF, PPIP5K2, PPP1R1B, PPP1R9A, PPP2R3C, PPP2R5A, PRDM5, PRKCB, PRR29, PSMB9, PTCH1, PTGDS, PTGFR, PTPN12, PTPRJ, PTPRN2, PWP2, RAB25, RAB29, RALGPS1, RAMP1, RASA3, RASSF1, RBIS, RCC1, RETREG2, RFC2, RGS12, RHOU, RNASE1, RNASET2, RNF112, RNF175, ROBO3, RPS18, RPS6KA1, RPS6KA5, RPS6KL1, RPS8, RPTOR, RRAD, RRM1, RUBCNL, RUNX2, SAMD10, SARDH, SCAP, SCD, SCRN2, SEC14L1, SELENON, SEMA7A, SFRP2, SH3BP1, SH3YL1, SHD, SHMT1, SHTN1, SLC12A4, SLC22A31, SLC22A5, SLC25A29, SLC2A5, SLC2A9, SLC38A11, SLC4A8, SLC5A11, SLC60A1, SLC67A1, SMARCD2, SMIM1, SOX15, SOX18, SP140, SP140L, SPG7, SPON2, SPRYD4, SRR, SSC4D, SSTR3, STAG3, STARD10, STAT4, STK24, STK32C, STX1B, STX2, SULT1A2, SURF1, SYNGR1, SYVN1, TAP1, TAPBPL, TAS1R3, TBC1D9B, TBKBP1, TCF19, TELO2, TFEB, TGFBR3, THBS3, THEM4, THUMPD1, TIMELESS, TIMM10, TJP2, TKTL1, TMED9, TMEM187, TMEM204, TMEM50A, TMEM51, TMEM63C, TMEM81, TMEM92, TMTC1, TNFSF14, TNNT1, TOP1MT, TP53I11, TPBG, TRAF2, TRERF1, TRIM6, TRIM63, TRIM66, TRIM69, TRPM2, TRPV3, TSNARE1, TSPAN33, TSPEAR, TTC19, TTC9, TTLL3, TUBB4A, TUBGCP2, TVP23A, TXNRD3, UAP1L1, UBE2F, ULK3, USP6, UTP25, VARS2, VPS11, VSIG2, VWF, WRAP73, XYLT1, ZBED4, ZCCHC14, ZDHHC3, ZDHHC7, ZFAND2A, ZFAND4, ZFP57, ZFP90, ZNF205, ZNF282, ZNF384, ZNF500, ZNF532, ZNF578, ZNF589, ZNF593, ZNF736, ZNF776, ZNG1A
